Paper: PMC6712670
Gene lists read by software from the paper's tables and supplementary files (Rummagene). Names were converted to human gene symbols, whatever the organism studied; row order is not kept.

Column: 12967_2019_2042_MOESM1_ESM.docx-0-Gene
Caption: empty control vectors using TRIzol reagent (Qiagen), and qRT-PCR was performed as previously described [**1**]  Additional file 1: Table S1. The primers in RT-PCR experiments
Genes (7): GAPDH MMP2 MMP9 SSTR1 SSTR2 SSTR5 VEGFA
